Paper: PMC11572545
Source: Rummagene, which extracts columns of genes from supplementary tables. Genes are given as human symbols even where the study used another organism, and not in the table's order.

Column: nihms-2031185.nxml-Table_1-Marker
Genes (16): BST2, CD19, CD24, CD27, CD274, CD38, CD4, CD86, CD8A, FCGR1A, IL7R, ITGAE, MRC1, NRP2, PTPRC, TMEM119
